Source: Rummagene, which extracts columns of genes from supplementary tables. Genes are given as human symbols even where the study used another organism, and not in the table's order.

Genes (18): CYP1B1, CYP26C1, CYP2C18, CYP2C19, CYP2C9, CYP2D6, CYP2E1, CYP2F1, CYP2S1, CYP2U1, CYP39A1, CYP3A5, CYP46A1, CYP4A11, CYP4F11, CYP4F12, CYP4V2, CYP4X1
Column: 1471-2164-14-S8-S8.nxml--Gene_symbol
Caption: on 18 of the 54 P450 genes used in the study. These are CYP3A5, CYP**2**  Number of eQTL pairs after crossing the threshold of FDRCYP3A5CYP2D6CYP4F12CYP2E1CYP2U1CYP1B1CYP2C18CYP4F11CYP4V2CYP2F1CYP39A1CYP26C1CYP2C19CYP2C9CYP2S1CYP46A1CYP4A11CYP4X1

Paper: PMC4042241
